Paper: PMC10512916
Source: Rummagene, which extracts columns of genes from supplementary tables. Genes are given as human symbols even where the study used another organism, and not in the table's order.

Column: TEMI_A_2256416_SM8721.xlsx-Combined-GeneList-Gene
Caption: Supplemental Material  Click here for additional data file
Genes (604): A2M, AARS1, ABLIM3, ABR, ABTB2, ACAN, ACMSD, ACSL1, ACSM3, ACSS2, ADGRG1, ADM2, ADSS1, AK5, AK7, AKAP12, AKR1C1, AKR1C2, AKR1C3, AKR7L, AKT3, ALDH1A1, ALDH1L2, AMTN, ANKRD1, ANKRD2, ANKRD33, ANXA1, ANXA10, APOA1, APOB, APOC3, ARC, ARHGAP20, ARHGAP9, ARL4C, ASAH2, ATCAY, ATF4, ATP1B2, ATP6V0A4, AURKB, AVPR1A, AZIN2, B3GALNT1, BACH2, BBC3, BCAT1, BCHE, BEND6, BEX1, BFSP1, BIRC5, BPIFB4, C1R, C1S, C1orf141, C21orf58, C5orf46, CABP4, CACNA1I, CAMK4, CBS, CCDC178, CCDC187, CCDC188, CCN3, CCNA2, CCNE2, CCR6, CD109, CD52, CD69, CDC20, CDC42EP3, CDC45, CDC6, CDCA2, CDCA3, CDCA5, CDH16, CDKN1A, CDKN2A, CDKN2B, CEACAM1, CEND1, CENPA, CFAP47, CFI, CHAC1, CHST13, CLCNKA, CLDN2, CLDN4, CLEC2L, CLGN, CLIP2, CLSPN, CLTRN, CMPK2, CMTM7, CNGB1, CNTNAP4, COL13A1, COL17A1, COL20A1, COL25A1, COL4A1, COL7A1, COL8A2, CPB2, CPNE9, CRIP1, CRIP2, CRISPLD1, CRYAB, CRYM, CSF2, CSF3R, CSTF2T, CTBP2, CTH, CTNNBIP1, CTSL, CXCL10, CXCL11, CYRIA, DCAF4L2, DDIAS, DDX3Y, DGAT2, DHFR, DHRS2, DIO3, DKK1, DMBT1, DMRTA1, DNAH2, DOC2B, DOK5, DPF1, DSCC1, DSG3, DYNC1I1, E2F2, E2F7, E2F8, EDN2, EEF1A1, EEF1A2, EFR3B, EGR2, EIF1AY, EIF4EBP1, EMX1, ENDOG, ENO3, ENTPD3, ENTPD8, EPCAM, EPS8L3, ERCC6L, ESPL1, EVPL, EXO1, F11, F7, FABP3, FAM111B, FAM171A2, FAM181B, FAP, FBN1, FCGR1A, FEZ1, FGA, FGFR1, FGG, FMO1, FN1, FOCAD, FOXA2, FOXA3, FOXM1, FRG2, FRG2B, FTL, FUZ, GABRE, GALNT5, GARS1, GBP1, GC, GCNT3, GDAP1, GGH, GINS2, GJC2, GLDN, GLTPD2, GNG11, GP9, GPC1, GPC3, GPHA2, GPNMB, GPR153, GPR157, GPR61, GPRIN3, GPX7, GREP1, GRIK2, GSTA1, GTSE1, GUCY1A2, H1-1, H1-5, H2AC12, H2AC13, H2AC14, H2AC16, H2AC4, H2BC11, H2BC12L, H2BC14, H2BC18, H3C12, H3C14, H3C15, H3C8, H4C14, H4C8, H4C9, HBB, HDAC9, HERC5, HFE, HIPK4, HLA-B, HLA-DMA, HLA-DMB, HLA-DOA, HLA-DRB5, HMGCS2, HMOX1, HNF4A, HPDL, HPGD, HRK, HSD17B2, HSPA6, HSPB8, HTRA1, HYAL1, IFI16, IFI27, IFI44, IFI44L, IFI6, IFIT1, IFIT2, IFIT3, IFNB1, IFNL1, IFNL2, IFNL3, IGDCC4, IGFBP1, IGFBP3, IGFN1, IL12RB1, IL1A, IL21R, IL23A, IL32, IL6, INHBA, INHBE, INSYN1, IQCN, IRGM, ISLR, ITGA11, ITGA3, ITGA4, ITGAM, ITGB3, ITIH2, JPH3, KBTBD8, KCNB1, KCNJ6, KDM5D, KIF18B, KIF4A, KIF7, KIT, KLHDC7B, KLHL9, KLRD1, KRT24, LAGE3, LAYN, LCN2, LCNL1, LCP1, LDAF1, LGALS7, LGALS7B, LIF, LILRA6, LILRB3, LIN28B, LKAAEAR1, LOC101927345, LOC102723573, LOC102724737, LOC102725035, LOC107984449, LOC107986675, LOC107987425, LOC107987441, LOC107987462, LOC112268067, LOC112268336, LOC112268337, LOC112268340, LOC400499, LRATD2, LRRC26, LRRC31, LRRN2, LSAMP, LTBP4, LTF, LURAP1L, LY6D, LY9, LYPD1, LYRM9, MAGEA10, MAGEA3, MAGEB1, MAOB, MAP1B, MAPT, MARS1, MASP1, MCM10, MCM4, MEIS3, MFAP3L, MKI67, MLC1, MMP1, MMP12, MMP9, MPZL2, MRPS6, MTHFD2, MTHFS, MUC19, MUC22, MUC5AC, MUC8, MVB12A, MX2, MYBL2, MYEF2, MYL12BP2, NAAA, NALCN, NAV1, NCAPG, NCAPH, NICOL1, NID1, NIPAL2, NLGN4Y, NME3, NNT, NOTUM, NPR3, NR1D1, NR4A2, NRTN, NTS, NUPR1, NXN, OAS1, OAS2, OASL, OTOF, PAX8, PCDH10, PCDH17, PCK2, PDF, PDGFA, PDK4, PERM1, PFKP, PHF24, PHGDH, PIF1, PIGW, PILRA, PKMYT1, PLA2G12B, PLA2G3, PLAC8, PLAUR, PLCD3, PLCXD3, PLPPR3, PLVAP, PLXNA4, PNOC, PNPLA3, PON1, PP2D1, PROS1, PRSS35, PRSS8, PSAP, PSAT1, PSMC3IP, PTGS2, PTPRD, PYCR1, RAB3B, RAB43, RAB44, RAD51AP1, RBBP8NL, RBP4, RELN, RETREG1, RFPL4A, RFPL4AL1, RGS1, RHCG, RHPN1, RNF130, RNF224, RNF225, RPL3, RPL3L, RPS4X, RPS4Y1, RPS6KA2, RRM2, RSAD2, S100A1, S100A2, S100A8, S100A9, S100P, SAA2, SACK1F, SAG, SAMD9L, SAXO4, SCART1, SCGB1D2, SCGB3A1, SCIN, SCN2A, SCRT1, SELENOP, SEMA3F, SEMA4D, SEMA6A, SERINC5, SERPINA3, SERPINA5, SERPINF1, SGSM1, SH2D3C, SH3GL3, SHCBP1, SHISA3, SIGLEC11, SIPA1L2, SKA1, SKA3, SLA2, SLAMF8, SLC15A3, SLC17A3, SLC1A5, SLC30A10, SLC32A1, SLC38A5, SLC3A1, SLC3A2, SLC44A4, SLC47A2, SLC6A12, SLC7A11, SLC7A2, SLC7A5, SLCO1A2, SLCO2A1, SLCO5A1, SLFN12, SLIT3, SLPI, SMIM10, SNPH, SNX32, SOAT2, SPC24, SPC25, SPINK8, SPINT2, SPNS2, SPP1, SPRR2A, SPRR2D, SPRR2E, SRPX, STC2, STK32A, SUCNR1, SULF2, SULT2A1, SVEP1, SYN1, SYT2, TANC2, TARS1, TBL1Y, TBX18, TCP11L2, TESC, TF, TGFBR3L, THSD4, THSD7A, TLL2, TLR5, TLR9, TM4SF5, TMEM121, TMEM154, TMEM252, TMIGD3, TMSB4Y, TMTC1, TNXB, TPGS1, TRAPPC6A, TRIB3, TRIM72, TRIM74, TRPM3, TRPM5, TRPM8, TSC22D3, TTLL8, TTR, TUBAL3, TUNAR, UBE2L6, UBXN10, UCHL1, UGT2A3, UGT2B4, UHRF1, ULBP1, UNC5B, UNC93A, UPK3B, USP17L1, USP17L2, USP9Y, UTY, VGF, VIM, VPS35L, WDR72, WFIKKN2, WIPI1, WLS, XAF1, XIRP1, XRCC2, YARS1, ZBP1, ZFP30, ZFY, ZIC1, ZIC4, ZNF616, ZNF681, ZNF69, ZNF724, ZNF730, ZNF813, ZNF816, ZNF841, ZWINT

Column: TEMI_A_2256416_SM8721.xlsx-Individual-GeneLists-Genes_Huh7-24h
Caption: Supplemental Material  Click here for additional data file
Genes (154): A2M, ABR, ABTB2, ACMSD, ACSL1, ADGRG1, AKAP12, AKR7L, AKT3, APOA1, APOC3, ARL4C, ATP6V0A4, AVPR1A, AZIN2, B3GALNT1, BBC3, BEX1, CCR6, CD109, CDC42EP3, CDH16, CDKN1A, CDKN2A, CDKN2B, CHST13, CLDN2, CLDN4, CLEC2L, CNTNAP4, COL4A1, COL7A1, CRIP1, CRIP2, CRISPLD1, CSTF2T, CTBP2, CTSL, DCAF4L2, DGAT2, DMRTA1, DSG3, EEF1A2, EMX1, ENO3, FABP3, FAM111B, FBN1, FGA, FGFR1, FGG, FOCAD, FOXA2, FOXA3, FUZ, GABRE, GALNT5, GC, GGH, GLTPD2, GPNMB, GPR153, GPR157, GPX7, GRIK2, GSTA1, HLA-B, HLA-DMB, HNF4A, HSPB8, HYAL1, IGDCC4, IGFBP3, IL32, INHBA, ITGA3, ITGB3, ITIH2, JPH3, KLHL9, LAGE3, LAYN, LIF, LIN28B, LOC107984449, LRATD2, LTBP4, LYRM9, MAGEA10, MAGEA3, MAGEB1, MAOB, MAPT, MASP1, MFAP3L, MX2, MYEF2, NAAA, NXN, PAX8, PCDH17, PDGFA, PFKP, PLA2G12B, PLAC8, PON1, RBP4, RELN, RHPN1, RNF130, S100A1, S100A2, SCIN, SCN2A, SEMA3F, SEMA6A, SLC17A3, SLC30A10, SLC38A5, SLC3A1, SLC47A2, SLCO1A2, SLCO2A1, SMIM10, SOAT2, SPINT2, STK32A, SULF2, SULT2A1, SVEP1, SYT2, TANC2, TBX18, TESC, TF, TMIGD3, TNXB, TRIM74, TRPM3, TTR, UCHL1, UGT2A3, UGT2B4, VGF, VPS35L, ZFP30, ZIC1, ZIC4, ZNF681, ZNF69, ZNF724, ZNF813, ZNF816, ZNF841

Column: TEMI_A_2256416_SM8721.xlsx-Individual-GeneLists-Genes_Huh7-72h
Caption: Supplemental Material  Click here for additional data file
Genes (142): A2M, ABR, ABTB2, ACMSD, ACSL1, ADGRG1, ADSS1, AKR7L, APOA1, APOB, APOC3, ARL4C, ASAH2, ATP6V0A4, AVPR1A, AZIN2, BCHE, BEX1, CCR6, CD109, CDC42EP3, CDH16, CDKN1A, CDKN2A, CDKN2B, CFAP47, CHST13, CLDN2, CLDN4, CNTNAP4, COL4A1, COL7A1, CPB2, CRIP1, CRIP2, CSTF2T, CTBP2, CTSL, DCAF4L2, DMRTA1, DSG3, EEF1A2, ENO3, EPS8L3, F11, F7, FGA, FGFR1, FGG, FOCAD, FOXA3, GABRE, GALNT5, GLTPD2, GPC1, GPNMB, GPR157, HLA-B, HMGCS2, HNF4A, HPGD, HSPB8, HYAL1, IGDCC4, IGFBP3, IL32, INHBA, ITGA3, ITGB3, ITIH2, JPH3, KLHL9, LAYN, LIF, LIN28B, LRATD2, LTBP4, LYPD1, MAGEA3, MAOB, MASP1, MFAP3L, MVB12A, MX2, MYL12BP2, NAAA, NAV1, NID1, NIPAL2, NXN, PAX8, PCDH17, PDGFA, PFKP, PLA2G12B, PLAC8, PLAUR, PLCD3, PON1, RBP4, RELN, RHPN1, RNF130, RPS6KA2, S100A1, S100A2, SELENOP, SEMA3F, SEMA4D, SEMA6A, SLC30A10, SLC38A5, SLC47A2, SLC7A2, SLCO1A2, SNPH, SOAT2, SPINT2, SPNS2, STK32A, SULF2, SULT2A1, SVEP1, SYT2, TBX18, TF, TM4SF5, TMTC1, TNXB, TRIM74, TTR, VGF, VPS35L, ZFP30, ZIC1, ZIC4, ZNF616, ZNF681, ZNF69, ZNF724, ZNF813, ZNF841

Column: TEMI_A_2256416_SM8721.xlsx-Individual-GeneLists-Genes_NEC-24h
Caption: Supplemental Material  Click here for additional data file
Genes (104): AARS1, ADM2, ALDH1L2, ANXA10, ARHGAP20, ARHGAP9, ATF4, AURKB, BCAT1, BEND6, BPIFB4, C1R, C5orf46, CAMK4, CBS, CCDC178, CCDC188, CCNA2, CD52, CDC6, CEND1, CENPA, CHAC1, CNGB1, CRYAB, CSF2, CXCL10, CXCL11, DDX3Y, DYNC1I1, EIF1AY, EIF4EBP1, FMO1, FTL, GARS1, GTSE1, GUCY1A2, H2BC14, H3C8, HLA-DRB5, HRK, HSD17B2, IFI44L, INSYN1, ISLR, ITGA11, KDM5D, KRT24, LOC101927345, LOC107986675, LRRC31, LRRN2, LY9, MARS1, MCM10, MKI67, MLC1, MTHFD2, MYBL2, NLGN4Y, NR4A2, NUPR1, OASL, PCK2, PHGDH, PILRA, PKMYT1, PLA2G3, PSAT1, PTPRD, PYCR1, RETREG1, RHCG, RPL3L, RPS4Y1, S100A8, SHCBP1, SLA2, SLC1A5, SLC3A2, SLC7A11, SLC7A5, SLCO5A1, SLIT3, SNX32, SPC25, SPINK8, SPRR2A, SPRR2E, STC2, SUCNR1, SYN1, TARS1, TBL1Y, TLL2, TMSB4Y, TRIB3, ULBP1, USP9Y, UTY, YARS1, ZBP1, ZFY, ZNF730

Column: TEMI_A_2256416_SM8721.xlsx-Individual-GeneLists-Genes_IGROV1-24h
Caption: Supplemental Material  Click here for additional data file
Genes (173): ABLIM3, ACSS2, ADGRG1, AK7, AKR1C1, AKR1C2, AKR1C3, ANKRD2, ANKRD33, BACH2, BIRC5, C1S, C21orf58, CCNA2, CCNE2, CD69, CDC20, CDC45, CDCA2, CDCA3, CDCA5, CEACAM1, CFI, CLGN, CLIP2, CLSPN, COL13A1, COL25A1, COL8A2, CRYAB, CSF3R, CTH, CYRIA, DDIAS, DHFR, DHRS2, DIO3, DMBT1, DOC2B, DOK5, DPF1, DSCC1, E2F2, E2F7, E2F8, EDN2, ENTPD3, ERCC6L, ESPL1, EXO1, FEZ1, FOXM1, GCNT3, GDAP1, GINS2, GLDN, GPHA2, GREP1, GTSE1, H1-1, H1-5, H2AC12, H2AC13, H2AC14, H2AC16, H2AC4, H2BC11, H2BC12L, H2BC14, H2BC18, H3C12, H3C14, H3C15, H4C14, H4C8, H4C9, HLA-DMA, HLA-DMB, HMOX1, HPDL, IFI44, IFI44L, IFNB1, IFNL1, IFNL2, IFNL3, IGFBP1, IGFBP3, IGFN1, IL1A, IL21R, IL23A, IL6, INHBE, IRGM, ITGAM, KBTBD8, KIF18B, KIF4A, KIF7, KLHDC7B, KLRD1, LCN2, LCNL1, LCP1, LDAF1, LOC400499, LURAP1L, MAP1B, MCM10, MCM4, MEIS3, MPZL2, MUC8, MYBL2, NALCN, NCAPG, NCAPH, NOTUM, NPR3, NRTN, NUPR1, OAS2, OTOF, PDK4, PHF24, PIF1, PIGW, PKMYT1, PLPPR3, PNPLA3, PRSS35, PRSS8, PSMC3IP, RAD51AP1, RRM2, S100P, SAA2, SAXO4, SCART1, SERPINA3, SERPINA5, SGSM1, SH2D3C, SH3GL3, SHCBP1, SIPA1L2, SKA1, SKA3, SLC6A12, SLFN12, SLPI, SPC24, SPC25, SPP1, TCP11L2, THSD4, TLR5, TMEM154, TRAPPC6A, TRPM8, TSC22D3, TUBAL3, TUNAR, UBE2L6, UBXN10, UHRF1, UNC5B, UPK3B, WIPI1, XAF1, XRCC2, ZWINT

Column: TEMI_A_2256416_SM8721.xlsx-Individual-GeneLists-Genes_IGROV1-72h
Caption: Supplemental Material  Click here for additional data file
Genes (126): ACAN, ACSM3, ALDH1A1, ANXA1, ARC, ATCAY, ATP1B2, BFSP1, CABP4, CACNA1I, CCDC187, CCN3, CEACAM1, CFI, CLCNKA, CLGN, CLTRN, CMTM7, COL17A1, COL20A1, CPNE9, CRYM, CTH, CTNNBIP1, DKK1, DNAH2, EEF1A1, EFR3B, EPCAM, EVPL, FAM181B, FAP, FCGR1A, FRG2, FRG2B, GBP1, GPC3, GPR61, GPRIN3, HIPK4, HLA-DMB, HLA-DOA, HTRA1, IFI16, IFI27, IFI44, IFI44L, IFNB1, IFNL1, IFNL2, IFNL3, IL12RB1, IQCN, IRGM, ITGA4, KCNB1, KCNJ6, KIT, LILRA6, LILRB3, LOC102725035, LOC107987425, LOC107987441, LOC107987462, LOC112268336, LOC112268337, LOC112268340, LSAMP, MMP1, MRPS6, MUC22, MUC5AC, MX2, NALCN, NNT, NTS, OAS1, OAS2, OASL, PCDH10, PCDH17, PERM1, PLCXD3, PLVAP, PLXNA4, PNOC, PROS1, PRSS35, PSAP, RAB3B, RAB44, RBBP8NL, RFPL4A, RFPL4AL1, RPL3, RPS4X, RSAD2, S100P, SACK1F, SAMD9L, SCGB1D2, SCRT1, SERINC5, SERPINF1, SH3GL3, SHISA3, SIPA1L2, SLC15A3, SLC44A4, SLFN12, SPP1, TLR9, TMEM252, TRIM72, TRPM5, TRPM8, TTLL8, UNC93A, USP17L1, USP17L2, VIM, WDR72, WFIKKN2, WLS, XAF1, XIRP1
